Gene lists read by software from the paper's tables and supplementary files (Rummagene). Names were converted to human gene symbols, whatever the organism studied; row order is not kept.

Genes (5): CD8A, NT5E, PTPRC, CD4, TNFSF11
Column: JEV2-14-e70118.nxml-TABLE_1-Specificity

Paper: PMC12230360
